Gene lists read by software from the paper's tables and supplementary files (Rummagene). Names were converted to human gene symbols, whatever the organism studied; row order is not kept.

Genes (24): TWIST1, FN1, MMP9, SNAI1, MLPH, MYO5A, PLCG2, MMP2, TJP1, PLCD1, ZEB1, CDH1, PLCD3, PLCB1, VIM, PLCE1, SNAI2, CDH2, ZEB2, RAB27A, ATF4, GAPDH, PLCG1, GLUL
Column: 41419_2025_7344_MOESM1_ESM.docx-0-Gene

Paper: PMC11739566
